Paper: PMC3203153
Source: Rummagene, which extracts columns of genes from supplementary tables. Genes are given as human symbols even where the study used another organism, and not in the table's order.

Column: pone.0026502.s014.xls-Sheet1-Table_S9_Regulation_pattern_based_on_all_potential_target_genes_that_are_predicted_by_TargetScan; pone.0026502.s012.xls-Sheet1-Table_S7_Regulation_pattern_based_on_conserved_miRNA_binding_sites; pone.0026502.s016.xls-Sheet1-Table_S11_Regulation_pattern_based_on_all_potential_target_genes_that_are_predicted_by_miRanda
Caption: value did not show significant variation, and vice versa (Table S2, Table S3,Table S7, **Table S9**)  Regulation pattern based on all potential target genes that are predicted by TargetScan.(XLS)  Click here for additional data file
Genes (1408): ABCA3, ABCA8, ABCA9, ABCC5, ABHD1, ABHD14A, ABHD15, ABI3, ABR, ACCS, ACE, ACER3, ACP5, ACSS1, ACTG2, ACVR2A, ADA2, ADAMTS1, ADAMTS8, ADAMTSL3, ADAMTSL4, ADCK5, ADCY4, ADD1, ADGRG1, ADHFE1, ADIRF, ADM2, ADORA2A, ADPRH, AGPAT2, AGTR1, AHCTF1, AHCYL1, AHCYL2, AK1, AK9, AKAP13, AKNA, ALDH2, ALDH3B1, ALG13, ALG6, ALOX5, ALOX5AP, ALPK1, AMMECR1, AMN1, AMOTL2, ANAPC2, ANAPC4, ANK2, ANKHD1-EIF4EBP3, ANKLE1, ANKRD28, ANKRD33, ANKRD44, ANO6, ANPEP, ANXA11, ANXA3, ANXA4, ANXA5, AOC3, AP1M1, APH1B, APOL3, AQP1, AQP4, AQP9, ARAP1, ARHGAP15, ARHGAP18, ARHGAP30, ARHGAP42, ARHGAP45, ARHGEF10, ARHGEF17, ARHGEF3, ARHGEF7, ARID1B, ARID5B, ARIH2, ARL13B, ARL6IP1, ARL6IP5, ARMCX1, ARNT, ARRDC5, ARSB, ASAH1, ASF1B, ASMTL, ASPM, ASTE1, ATAD2, ATF3, ATG7, ATL1, ATOX1, ATP11A, ATP2B4, ATP5MJ, ATP6V0A1, ATP6V1B2, ATP6V1E1, ATP9B, ATRIP, ATXN2, AUH, AXL, AZI2, B2M, BAIAP2L2, BBIP1, BBOF1, BBX, BCAM, BCAP29, BCAR3, BCL3, BCL6, BHLHE40, BHLHE41, BIN3, BKGD, BLOC1S6, BMP2, BNIP3, BORCS7, BPGM, BPIFB1, BPIFB6, BRD2, BRI3, BTG2, BTN3A1, BTN3A2, BTN3A3, C11orf58, C12orf60, C16orf78, C1QA, C1QB, C1QC, C1QTNF1, C1orf162, C1orf21, C5AR1, C8orf34, C8orf48, C9orf72, CA4, CAAP1, CABYR, CACFD1, CACNA1H, CACNA2D1, CACNA2D2, CACNA2D4, CADM1, CALCRL, CALHM2, CALM1, CAMK1, CANT1, CANX, CAPN3, CAPN9, CAPS2, CAPSL, CARD14, CARMIL1, CAST, CAT, CAV2, CAVIN3, CBX7, CCDC124, CCDC170, CCDC191, CCDC28B, CCDC32, CCDC47, CCDC54, CCDC69, CCDC88A, CCDC92, CCDC9B, CCHCR1, CCL2, CCN5, CCNA2, CCNB1, CCND3, CCNG1, CCP110, CCPG1, CCRL2, CCSER2, CCT8, CD14, CD151, CD248, CD300C, CD300LF, CD300LG, CD37, CD4, CD44, CD52, CD53, CD55, CD68, CD74, CD81, CD83, CDC42EP2, CDCA5, CDCA7, CDH6, CDHR4, CDK4, CDO1, CDV3, CELF2, CENATAC, CENPN, CENPW, CEP72, CERCAM, CERT1, CES1, CETP, CFAP107, CFAP119, CFAP157, CFAP161, CFAP299, CFAP410, CFAP70, CFAP91, CFAP95, CFC1, CFD, CFH, CFHR2, CFLAR, CH25H, CHI3L2, CHRNA5, CHST10, CHST13, CILK1, CIMAP1B, CIRBP, CLCN2, CLDN11, CLDN18, CLEC1A, CLEC2B, CLEC3B, CLIP2, CLK1, CLMP, CLN5, CLN8, CLYBL, CNIH2, CNPY2, CNTNAP3B, COA7, COA8, COCH, COIL, COL1A2, COL24A1, COL5A2, COL6A2, CORO2B, CORO7, CPEB3, CPM, CPSF1, CPT1A, CPTP, CRBN, CREBL2, CRH, CRIP1, CRTAC1, CRY2, CSGALNACT1, CSPG4, CSRNP1, CST3, CST9, CTDP1, CTHRC1, CTNNAL1, CTRC, CTSD, CTSH, CTSO, CTSS, CX3CL1, CX3CR1, CXCL12, CXCL6, CXCL8, CYB561D2, CYB5R3, CYBA, CYBB, CYP27A1, CYP2C18, CYP4B1, CYP4V2, CYP4X1, CYTH1, CYTH2, CYTH4, CYTIP, DAB2, DACT3, DAGLA, DAPK1, DBNDD1, DCAF8, DCN, DCPH1, DCSTAMP, DDR2, DDX17, DDX5, DDX52, DEAF1, DEFB105B, DEFB116, DELE1, DENND4C, DENND5A, DEPP1, DHFR, DHRS11, DHTKD1, DIAPH1, DICER1, DKC1, DKK2, DNAAF1, DNAH1, DNAI1, DNAI3, DNAJB12, DNAJC3, DNASE1L3, DOCK11, DOK2, DPEP2, DPH2, DPYD, DRAM2, DSG3, DSN1, DUS2, DUS4L, DUSP18, DUSP3, DYDC2, DYNLL2, DYNLRB2, DYNLT2, DZIP1L, DZIP3, E2F5, EARS2, EBF1, ECD, ECHDC1, ECM2, ECRG4, EDEM1, EFCAB6, EFCC1, EFEMP1, EFEMP2, EGR1, EIF3H, EIF4E3, EIF4G3, EIF6, ELAPOR2, ELOA, ELP1, EMC9, EMCN, EML3, EMP3, ENG, ENOSF1, ENPP4, ENPP6, ENY2, EPCAM, EPDR1, ERAP2, ERGIC1, ERI2, ESPL1, ESR1, ESYT2, ETV4, EVI5, EVL, EXO5, EXOC2, EXOC6B, EXOSC5, EZH2, F8A1, FAM110D, FAM135B, FAM13B, FAM149B1, FAM162B, FAM170B, FAM184A, FAM229B, FAM3A, FAM90A18, FARS2, FARSA, FAS, FAXDC2, FBLIM1, FBLN1, FBP1, FBXL13, FBXL20, FBXL5, FCER1G, FCGR1A, FCGR2A, FCGR3A, FCHO2, FCN1, FCN3, FDXACB1, FERMT3, FES, FGD3, FGF23, FGFR4, FGR, FIG4, FILIP1, FIS1, FKBP14, FLNC, FLRT3, FLVCR2, FMNL3, FNDC4, FOLR1, FOSB, FOXD1, FOXD4L1, FOXF1, FOXM1, FOXRED2, FPR1, FRMD3, FRMD4A, FTH1, FUCA2, FUT6, FYCO1, GAB2, GAD1, GADD45B, GAGE12C, GALNT1, GAS7, GATA2, GBF1, GBP3, GBP4, GCA, GCG, GDF10, GEN1, GFRA2, GGA2, GGCT, GHDC, GIMAP1, GIMAP4, GIMAP6, GJA4, GJB2, GJB3, GJC1, GJC2, GLCCI1, GLIPR2, GLIS3, GLRX, GNAI2, GNAT3, GNS, GORAB, GP9, GPM6A, GPR152, GPR162, GPR19, GPR31, GPSM3, GPT2, GRAMD2A, GREM1, GRIK1, GRIP2, GRIPAP1, GRK6, GRTP1, GSC2, GSTK1, GUF1, GYPC, GZMB, GZMH, H2AZ1, H3C13, H3C2, HACD1, HAS1, HCFC2, HCK, HCN3, HCST, HDAC1, HDAC8, HDDC3, HEBP1, HELLS, HEXB, HHIP, HIVEP1, HK3, HLA-C, HLA-DOA, HLA-DRA, HLA-DRB1, HLA-DRB3, HLA-E, HM13, HMMR, HNRNPA2B1, HNRNPCL1, HNRNPH3, HNRNPU, HNRNPUL2, HOXA5, HOXB13, HOXB7, HOXD1, HP1BP3, HROB, HSD17B6, HSD3B7, HSPA12B, HSPB6, HSPB8, HYDIN, ICAM1, ICAM4, ICAM5, ICOSLG, ID4, IFFO1, IFIT2, IFIT5, IFNAR2, IFT57, IFT74, IFT88, IGFALS, IGSF10, IGSF3, IGSF6, IL10RA, IL13RA1, IL15, IL17RA, IL18RAP, IL1R1, IL32, IL33R, IL3RA, IL4R, IL7R, ILK, IMMP2L, INF2, ING3, INHBE, INO80, INPP5A, INPP5J, INTS2, IPO9, IQCN, IQGAP1, IQSEC1, IRF1, IRF8, ISG15, ITGA5, ITGA8, ITGAL, ITGB2, ITPKA, ITPR1, ITPRIP, IZUMO1, JAM2, JAML, JDP2, JUN, JUND, KANK2, KAT2A, KCNE3, KCNH6, KCNU1, KCTD12, KCTD13, KDM1A, KDM1B, KDM6B, KDSR, KHDC4, KHNYN, KIAA0040, KIF11, KIF13B, KIF14, KIF1A, KIR2DL1, KLF11, KLF2, KLF6, KLF7, KLHL17, KLHL26, KLHL28, KLHL29, KLK14, KLRD1, KMO, KNDC1, KRT85, KRTAP10-1, L2HGDH, LAMP3, LAPTM4B, LAPTM5, LARGE2, LAT2, LATS2, LCN15, LDLR, LENG8, LEPROT, LGALS3, LGALS9, LGI3, LHFPL2, LIFR, LILRA2, LILRA5, LILRB5, LIN9, LIPN, LITAF, LMBR1, LMBR1L, LMO2, LMOD3, LOX, LPXN, LRFN3, LRIG1, LRP1, LRP4, LRRC23, LRRC25, LRRC32, LRRC36, LRRC8C, LRRC8D, LRRCC1, LRRFIP1, LST1, LTA4H, LTAP1, LY86, LYZ, MAD2L1, MAFF, MAGI1, MAMLD1, MAN2A2, MAN2B2, MAN2C1, MAOB, MAP3K14, MAP3K20, MAP3K8, MAP6, MAPK1IP1L, MARCKSL1, MARCO, MAT2A, MCEMP1, MCL1, MCUR1, MEF2D, MEIS1, MELK, METTL21A, MFAP4, MFGE8, MFNG, MGLL, MGST3, MICAL1, MICU1, MID1IP1, MIDEAS, MIDN, MINDY1, MLH1, MLKL, MLST8, MMP1, MMP11, MMP12, MNS1, MOB3A, MORC2, MOSMO, MOSPD2, MPDU1, MPHOSPH8, MPHOSPH9, MPPE1, MRGPRF, MRM1, MRPL2, MRPS14, MS4A7, MSH6, MSN, MSR1, MSRA, MSRB3, MSTO1, MT1A, MT1G, MT1M, MT2A, MTFR1, MTFR1L, MTHFR, MTMR12, MTMR14, MTMR4, MTMR6, MUC5B, MUSK, MUSTN1, MX2, MXD4, MXRA7, MYADM, MYBPHL, MYD88, MYH11, MYH9, MYL6B, MYL9, MYO1F, MYO3B, MYO5B, MYO9A, MYO9B, MYOZ3, MYT1, MZF1, NAA10, NACC1, NBPF14, NCF2, NCKAP5L, NCOA1, NCOA7, NCOR2, NDFIP1, NDUFA3, NECAB1, NECTIN1, NEMF, NFASC, NFATC1, NFIL3, NFKB1, NFKB2, NFKBIA, NFKBIZ, NFRKB, NFS1, NIBAN1, NICN1, NINJ2, NIPAL1, NIPAL2, NKG7, NKTR, NLGN2, NLRC3, NLRP1, NLRP3, NME5, NNMT, NOAZFP, NOC2L, NOMO2, NOP53, NOP9, NOPCHAP1, NOTUM, NPDC1, NPEPL1, NR1H2, NR2F6, NR3C2, NR4A2, NRBP2, NSMCE4A, NTAQ1, NTN4, NTRK1, NUMA1, NUPR1, NVL, NXF1, OBSL1, ODAD4, OGN, OGT, OIP5, OLFML3, OLR1, OPRK1, OR1F1, OR56A3, ORC1, OSCAR, OSR1, OSTC, OTUD4, P2RY14, P3H2, P3H4, PACC1, PAFAH1B3, PALMD, PAN3, PARP1, PARP12, PARVG, PATE3, PATL2, PAWR, PBX3, PCSK1N, PCYOX1, PDE2A, PDE4B, PDE8B, PDIA6, PDLIM3, PDLIM7, PECAM1, PGM3, PGM5, PHAX, PHF11, PHLPP1, PHPT1, PHTF1, PHYHD1, PIAS1, PIEZO2, PIGA, PIGS, PIK3C2B, PILRA, PITPNA, PKHD1L1, PKIG, PKN3, PKNOX2, PLA1A, PLAAT4, PLAC9, PLAGL1, PLAUR, PLCXD3, PLD3, PLEK2, PLEKHB2, PLEKHG7, PLEKHH2, PLEKHM2, PLEKHO2, PLN, PLPP3, PLXNA4, PMP22, PMS2, PNMA3, PNRC2, POLR1A, POLR2F, POR, PPARG, PPARGC1B, PPAT, PPFIA4, PPM1K, PPM1M, PPOX, PPP1R12C, PPP1R14A, PPP1R15A, PPP1R9A, PPP2R5D, PPP3CB, PPP4R4, PRAM1, PRC1, PREB, PRF1, PRKAR1A, PRKCD, PRKCE, PRKCQ, PRKCZ, PRMT8, PROS1, PRR19, PRR23A, PRR32, PRSS16, PRSS55, PRXL2C, PRY, PSAP, PSCA, PTAFR, PTGER1, PTGER4, PTGFR, PTGIS, PTGR2, PTGS2, PTH1R, PTH2R, PTK2B, PTPN1, PTPN12, PTPRM, PTPRU, PTTG1IP, PXYLP1, PYGO2, PZP, QDPR, QRFPR, R3HDM1, RAB20, RAB27A, RAB31, RAB6C, RAD51AP1, RAD51C, RADIL, RALGDS, RAP1A, RAPGEF1, RASD1, RASEF, RASGRP2, RASL12, RASSF1, RBM25, RBM28, RBM5, RBPJ, RBPMS, RBPMS2, RBSN, RCAN2, RCC2, RCOR2, RDM1, RDX, RECQL4, RECQL5, REEP1, REEP5, RENBP, RFC4, RFNG, RGS11, RGS16, RGS5, RHNO1, RHOA, RHOB, RHOBTB3, RHOG, RHOQ, RILP, RILPL2, RIMS3, RIOX2, RIPK3, RIPOR1, RMDN3, RNASE8, RNASEK, RND1, RND2, RNF115, RNF122, RNF130, RNF145, RNPC3, ROBO4, ROS1, RPL15, RPL34, RPP40, RPS23, RPS6KA1, RRAD, RRM1, RRM2B, RSPH4A, RSPO2, RSU1, RTN1, RUFY1, S100A3, S100A4, S1PR1, S1PR4, SAC3D1, SALL4, SARM1, SAT1, SAT2, SBNO2, SCAF8, SCAPER, SCARA5, SCGB1A1, SCGB3A2, SCIMP, SCNN1G, SCYL2, SDC4, SDCBP, SDR16C5, SEC22C, SELENOP, SEMA3E, SERPINA1, SERPINA3, SERPINB1, SERPINF2, SERPING1, SERTAD1, SETD3, SFT2D2, SFTPA1, SFTPA2, SFTPB, SGSM2, SH2B3, SH3BGRL, SH3KBP1, SH3TC1, SHANK2, SIGIRR, SIRAL2, SIRPA, SIRPD, SLAMF8, SLC11A1, SLC12A4, SLC12A8, SLC15A3, SLC16A5, SLC22A1, SLC22A15, SLC22A3, SLC23A2, SLC26A2, SLC27A1, SLC29A1, SLC2A3, SLC30A3, SLC30A7, SLC35A4, SLC36A4, SLC39A4, SLC39A9, SLC43A2, SLC46A2, SLC5A6, SLC67A2, SLC6A6, SLC7A2, SLC7A7, SLC8B1, SLCO2B1, SLF2, SLIT3, SLPI, SMAD6, SMN1, SNX1, SNX2, SNX30, SNX6, SOCS3, SOD3, SORBS1, SORT1, SOS2, SOX18, SP110, SPAG6, SPAG8, SPART, SPATA18, SPATA31F1, SPATA6L, SPECC1L, SPEF1, SPI1, SPIN2A, SPINDOC, SPMIP6, SPOCK1, SPRR1B, SPTAN1, SQOR, SRI, SRM, SRPK1, SRRM2, SRSF5, SRSF6, SSH1, SSH2, SSPN, ST7, ST8SIA1, STAB1, STARD5, STAT5A, STEAP4, STING1, STK10, STK39, STOM, STOML3, STX11, STX12, STX8, SUCLG2, SULF1, SULT1A1, SULT1A4, SUSD1, SUSD6, SUV39H2, SUZ12, SYK, SYNC, SYT11, SYT15, TADA2B, TAGLN, TAMALIN, TAPBPL, TAPT1, TAS2R46, TBC1D10A, TBC1D10C, TBC1D2, TBC1D3B, TBXAS1, TCEAL1, TCEAL2, TCEAL3, TCF21, TCF7L1, TCF7L2, TCFL5, TCIRG1, TDRD1, TEKT1, TEKT2, TEN1, TENM4, TEPSIN, TFPI2, TGS1, THBS1, THNSL1, TICAM2, TICRR, TIGD5, TIGD7, TIMM9, TIMP2, TINF2, TIPE1, TIPE3, TJP3, TLN1, TLR5, TLR8, TM4SF1, TM6SF1, TMBIM6, TMED5, TMEM100, TMEM106C, TMEM108, TMEM128, TMEM132A, TMEM167B, TMEM17, TMEM207, TMEM37, TMEM54, TMEM74B, TMEM87A, TMTC2, TMTC4, TMX1, TNFRSF14, TNFRSF19, TNFRSF1B, TNFSF12, TNFSF15, TNNC1, TOGARAM2, TOP1MT, TOP2A, TOP3B, TPBG, TPK1, TPM2, TPP1, TPPP3, TRAK1, TRANK1, TREM2, TRIB1, TRIM13, TRIM3, TRIM56, TRIM8, TRIOBP, TRIP10, TRNAU1AP, TRNT1, TROAP, TRPC6, TRPV2, TSC22D1, TSEN34, TSPAN32, TSPAN4, TSPAN5, TSPO2, TSPOAP1, TTC21A, TTK, TTLL12, TTLL3, TWIST1, TXNDC11, TXNRD2, TYROBP, UBA7, UBE2O, UBE2T, UBE2V2, UBXN11, UFM1, UGCG, UGT2A2, UIMC1, ULK3, ULK4, UNC93B1, UPK3B, UQCC3, UQCC4, USP47, USPL1, UTP3, UTRN, VAMP8, VAPA, VARS2, VASN, VASP, VAT1, VIM, VKORC1L1, VSIG2, VSIG4, VWA3A, WASHC4, WBP1L, WDR19, WDR33, WDR49, WDR6, WDR7, WDR72, WDR75, WDTC1, WFDC1, WFDC6, WFIKKN1, WRNIP1, WTIP, XKRX, XPA, XRCC2, XRCC3, XYLT2, YAF2, YDJC, YIPF4, YLPM1, YWHAH, ZC2HC1C, ZC3H8, ZDHHC23, ZFP3, ZFTRAF1, ZFYVE1, ZFYVE16, ZKSCAN5, ZMAT1, ZMIZ1, ZMIZ2, ZMYM6, ZMYND15, ZMYND19, ZNF132, ZNF148, ZNF212, ZNF260, ZNF30, ZNF318, ZNF324B, ZNF331, ZNF385B, ZNF436, ZNF438, ZNF471, ZNF483, ZNF676, ZNF696, ZNF780B, ZNF790, ZNFX1, ZSWIM1, ZSWIM7, ZSWIM8, ZYG11B, ZYX, ZZEF1

Column: pone.0026502.s008.xls-Sheet1-Table_S3_Down-regulated_genes_in_NSCLC_cancer_tissue_compared_with_the_adjacent_normal_tissue
Caption: in all 6 tumor tissues compared with the adjacent normal tissues (Table S2 and **Table S3**)  Down-regulated genes in NSCLC cancer tissue compared with the adjacent normal tissue.(XLS)  Click here for additional data file
Genes (1042): ABCA3, ABCA8, ABCA9, ABHD14A, ABI3, ABR, ACCS, ACE, ACER3, ACP5, ACTG2, ACVR2A, ADA2, ADAMTS1, ADAMTS8, ADAMTSL3, ADCY4, ADD1, ADHFE1, ADIRF, ADORA2A, ADPRH, AGPAT2, AGTR1, AHCYL1, AHCYL2, AK1, AK9, AKAP13, AKNA, ALDH2, ALDH3B1, ALG13, ALOX5, ALOX5AP, ALPK1, AMN1, AMOTL2, ANAPC2, ANAPC4, ANKRD28, ANKRD33, ANKRD44, ANO6, ANPEP, ANXA11, ANXA3, ANXA4, ANXA5, AOC3, AP1M1, APH1B, APOL3, AQP1, AQP4, AQP9, ARAP1, ARHGAP15, ARHGAP18, ARHGAP30, ARHGAP42, ARHGAP45, ARHGEF10, ARHGEF17, ARHGEF3, ARHGEF7, ARID1B, ARID5B, ARIH2, ARL13B, ARL6IP5, ARMCX1, ARNT, ARRDC5, ARSB, ASAH1, ASMTL, ASTE1, ATF3, ATG7, ATL1, ATOX1, ATP2B4, ATP6V0A1, ATP6V1B2, ATP6V1E1, ATP9B, ATXN2, AUH, AXL, AZI2, B2M, BBIP1, BBOF1, BBX, BCAM, BCAP29, BCAR3, BCL3, BCL6, BHLHE40, BIN3, BKGD, BLOC1S6, BMP2, BORCS7, BPGM, BPIFB1, BRD2, BRI3, BTG2, BTN3A1, BTN3A2, BTN3A3, C11orf58, C1QA, C1QB, C1QC, C1QTNF1, C1orf162, C1orf21, C5AR1, C8orf34, C8orf48, C9orf72, CA4, CAAP1, CACFD1, CACNA1H, CACNA2D1, CACNA2D2, CACNA2D4, CADM1, CALCRL, CALHM2, CALM1, CAMK1, CANX, CAPN3, CAPN9, CAPS2, CAPSL, CARMIL1, CAST, CAT, CAV2, CAVIN3, CBX7, CCDC170, CCDC191, CCDC32, CCDC69, CCDC92, CCDC9B, CCL2, CCN5, CCND3, CCNG1, CCP110, CCPG1, CCRL2, CCSER2, CD14, CD151, CD248, CD300C, CD300LF, CD300LG, CD37, CD4, CD44, CD52, CD53, CD55, CD68, CD74, CD81, CD83, CDC42EP2, CDH6, CDO1, CDV3, CELF2, CENATAC, CERT1, CES1, CETP, CFAP107, CFAP119, CFAP157, CFAP161, CFAP299, CFAP410, CFAP70, CFAP91, CFAP95, CFC1, CFD, CFH, CFLAR, CH25H, CHI3L2, CHRNA5, CHST13, CIMAP1B, CIRBP, CLDN11, CLDN18, CLEC1A, CLEC2B, CLEC3B, CLIP2, CLK1, CLMP, CLN5, CLN8, CLYBL, COA8, COL6A2, CORO2B, CORO7, CPEB3, CPM, CRBN, CREBL2, CRH, CRIP1, CRTAC1, CRY2, CSGALNACT1, CSPG4, CSRNP1, CST3, CTDP1, CTNNAL1, CTRC, CTSD, CTSH, CTSO, CTSS, CX3CL1, CX3CR1, CXCL12, CXCL6, CXCL8, CYB561D2, CYB5R3, CYBA, CYBB, CYP27A1, CYP4B1, CYP4V2, CYP4X1, CYTH1, CYTH2, CYTH4, CYTIP, DAB2, DACT3, DAGLA, DAPK1, DCAF8, DCN, DCPH1, DDR2, DDX17, DDX5, DELE1, DENND4C, DENND5A, DEPP1, DIAPH1, DICER1, DKK2, DNAAF1, DNAH1, DNAI1, DNAI3, DNAJB12, DNASE1L3, DOCK11, DPEP2, DPYD, DRAM2, DUSP18, DUSP3, DYDC2, DYNLRB2, DYNLT2, DZIP1L, DZIP3, EBF1, ECD, ECHDC1, ECM2, ECRG4, EDEM1, EFCAB6, EFCC1, EFEMP1, EFEMP2, EGR1, EIF4E3, ELAPOR2, ELP1, EMCN, EML3, EMP3, ENG, ENOSF1, ENPP4, ENPP6, EPDR1, ERAP2, ERGIC1, ESR1, ESYT2, EVI5, EVL, EXO5, EXOC2, FAM110D, FAM13B, FAM149B1, FAM162B, FAM170B, FAM184A, FAM229B, FAM90A18, FARS2, FAS, FAXDC2, FBLN1, FBP1, FBXL13, FBXL5, FCER1G, FCGR1A, FCGR2A, FCGR3A, FCHO2, FCN1, FCN3, FERMT3, FES, FGD3, FGFR4, FGR, FIG4, FILIP1, FIS1, FKBP14, FLNC, FLRT3, FLVCR2, FMNL3, FOLR1, FOSB, FOXD4L1, FOXF1, FPR1, FRMD3, FRMD4A, FTH1, FUCA2, FUT6, FYCO1, GAB2, GADD45B, GATA2, GBF1, GBP3, GBP4, GCA, GDF10, GFRA2, GGA2, GHDC, GIMAP1, GIMAP4, GIMAP6, GJA4, GJC1, GJC2, GLCCI1, GLIPR2, GLIS3, GLRX, GNAI2, GNS, GP9, GPM6A, GPR152, GPSM3, GRAMD2A, GRIK1, GRIPAP1, GRK6, GSC2, GSTK1, GYPC, GZMB, GZMH, HACD1, HAS1, HCFC2, HCK, HCST, HDAC8, HEBP1, HEXB, HHIP, HIVEP1, HK3, HLA-C, HLA-DOA, HLA-DRA, HLA-DRB1, HLA-DRB3, HLA-E, HNRNPH3, HNRNPU, HNRNPUL2, HOXA5, HOXD1, HSD17B6, HSD3B7, HSPA12B, HSPB6, HSPB8, HYDIN, ICAM1, ICAM4, ICAM5, ICOSLG, ID4, IFFO1, IFIT2, IFIT5, IFNAR2, IFT57, IFT74, IFT88, IGFALS, IGSF10, IGSF6, IL10RA, IL13RA1, IL15, IL17RA, IL18RAP, IL1R1, IL32, IL33R, IL4R, IL7R, ILK, IMMP2L, INF2, ING3, INO80, INPP5A, IQCN, IQGAP1, IQSEC1, IRF1, IRF8, ITGA5, ITGA8, ITGAL, ITGB2, ITPR1, ITPRIP, JAM2, JAML, JDP2, JUN, JUND, KANK2, KCNE3, KCNH6, KCTD12, KDM6B, KDSR, KHNYN, KIAA0040, KIF13B, KIR2DL1, KLF11, KLF2, KLF6, KLHL28, KLRD1, KMO, KNDC1, KRT85, KRTAP10-1, LAMP3, LAPTM5, LAT2, LATS2, LCN15, LDLR, LENG8, LEPROT, LGALS3, LGALS9, LGI3, LHFPL2, LIFR, LILRA2, LILRA5, LILRB5, LIPN, LITAF, LMO2, LMOD3, LPXN, LRIG1, LRP1, LRRC23, LRRC25, LRRC32, LRRC36, LRRC8C, LRRFIP1, LST1, LTA4H, LY86, LYZ, MAFF, MAGI1, MAMLD1, MAN2A2, MAN2B2, MAN2C1, MAOB, MAP3K14, MAP3K20, MAP3K8, MAP6, MAPK1IP1L, MARCO, MAT2A, MCEMP1, MCL1, MEF2D, MEIS1, METTL21A, MFAP4, MFGE8, MFNG, MGLL, MGST3, MICAL1, MICU1, MID1IP1, MIDEAS, MIDN, MINDY1, MLH1, MLKL, MNS1, MOB3A, MOSPD2, MPDU1, MPHOSPH8, MPPE1, MRGPRF, MS4A7, MSN, MSR1, MSRA, MSRB3, MT1A, MT1G, MT1M, MT2A, MTFR1L, MTHFR, MTMR12, MTMR14, MTMR6, MUSK, MUSTN1, MXD4, MXRA7, MYADM, MYBPHL, MYD88, MYH11, MYH9, MYL9, MYO1F, MYO3B, MYO5B, MYO9A, MYO9B, MYOZ3, MZF1, NBPF14, NCF2, NCKAP5L, NCOA1, NCOA7, NCOR2, NDFIP1, NDUFA3, NFATC1, NFIL3, NFKB1, NFKB2, NFKBIA, NFKBIZ, NIBAN1, NICN1, NINJ2, NKG7, NKTR, NLRP1, NLRP3, NNMT, NOAZFP, NOP53, NPDC1, NPEPL1, NR1H2, NR3C2, NR4A2, NRBP2, NSMCE4A, NTN4, NTRK1, NUMA1, NUPR1, NXF1, OBSL1, ODAD4, OGN, OGT, OLFML3, OLR1, OSCAR, OSR1, OTUD4, P2RY14, P3H2, PALMD, PAN3, PARP12, PARVG, PATL2, PBX3, PCYOX1, PDE2A, PDE4B, PDE8B, PDLIM3, PDLIM7, PECAM1, PGM5, PHAX, PHF11, PHPT1, PHTF1, PHYHD1, PIAS1, PIEZO2, PIGA, PIK3C2B, PILRA, PITPNA, PKHD1L1, PKIG, PKN3, PKNOX2, PLA1A, PLAAT4, PLAC9, PLAGL1, PLAUR, PLCXD3, PLD3, PLEKHB2, PLEKHG7, PLEKHH2, PLEKHM2, PLEKHO2, PLN, PLPP3, PLXNA4, PMP22, PNRC2, POR, PPARG, PPARGC1B, PPM1K, PPM1M, PPOX, PPP1R12C, PPP1R14A, PPP1R15A, PPP1R9A, PPP3CB, PPP4R4, PRAM1, PRF1, PRKAR1A, PRKCD, PRKCE, PRKCQ, PRKCZ, PRMT8, PROS1, PRR23A, PRXL2C, PSAP, PTAFR, PTGER4, PTGFR, PTGIS, PTGR2, PTGS2, PTH1R, PTK2B, PTPN1, PTPN12, PTPRM, PTPRU, PTTG1IP, PZP, QDPR, QRFPR, RAB20, RAB27A, RAB31, RADIL, RALGDS, RAP1A, RAPGEF1, RASD1, RASEF, RASGRP2, RASL12, RASSF1, RBM25, RBM5, RBPJ, RBPMS, RBPMS2, RBSN, RCAN2, RDX, REEP1, REEP5, RENBP, RGS11, RGS16, RGS5, RHOA, RHOB, RHOG, RHOQ, RILP, RILPL2, RIMS3, RIPK3, RIPOR1, RMDN3, RNASE8, RNASEK, RND1, RNF115, RNF122, RNF130, RNF145, RNPC3, ROBO4, ROS1, RPL15, RPS23, RPS6KA1, RRAD, RRM2B, RSPH4A, RSPO2, RSU1, RTN1, RUFY1, S100A3, S100A4, S1PR1, S1PR4, SARM1, SAT1, SAT2, SBNO2, SCAPER, SCARA5, SCGB1A1, SCGB3A2, SCIMP, SCNN1G, SDC4, SDCBP, SDR16C5, SEC22C, SELENOP, SEMA3E, SERPINA1, SERPINA3, SERPINB1, SERPINF2, SERPING1, SERTAD1, SETD3, SFTPA1, SFTPA2, SFTPB, SGSM2, SH2B3, SH3BGRL, SH3KBP1, SH3TC1, SHANK2, SIGIRR, SIRPA, SIRPD, SLAMF8, SLC11A1, SLC12A4, SLC15A3, SLC16A5, SLC22A1, SLC22A15, SLC22A3, SLC23A2, SLC26A2, SLC27A1, SLC2A3, SLC30A7, SLC35A4, SLC36A4, SLC43A2, SLC46A2, SLC67A2, SLC7A2, SLC7A7, SLC8B1, SLCO2B1, SLF2, SLIT3, SLPI, SMAD6, SMN1, SNX1, SNX2, SNX30, SOCS3, SORBS1, SORT1, SOX18, SP110, SPAG8, SPART, SPATA18, SPATA31F1, SPATA6L, SPECC1L, SPEF1, SPI1, SPIN2A, SPMIP6, SPTAN1, SQOR, SRI, SRRM2, SRSF5, SRSF6, SSH1, SSH2, SSPN, ST7, ST8SIA1, STAB1, STAT5A, STEAP4, STING1, STK10, STOM, STOML3, STX11, STX12, STX8, SUCLG2, SULT1A1, SULT1A4, SUSD1, SUSD6, SYK, SYNC, SYT11, SYT15, TADA2B, TAGLN, TAMALIN, TAPBPL, TAPT1, TBC1D10A, TBC1D10C, TBC1D2, TBXAS1, TCEAL1, TCEAL2, TCEAL3, TCF21, TCF7L1, TCF7L2, TCIRG1, TDRD1, TEKT1, TEKT2, TFPI2, THBS1, TICAM2, TIMP2, TINF2, TIPE1, TIPE3, TJP3, TLN1, TLR5, TLR8, TM4SF1, TM6SF1, TMBIM6, TMED5, TMEM100, TMEM108, TMEM167B, TMEM17, TMEM207, TMEM37, TMEM74B, TMEM87A, TMTC2, TNFRSF14, TNFRSF19, TNFRSF1B, TNFSF12, TNFSF15, TNNC1, TOGARAM2, TPK1, TPM2, TPP1, TPPP3, TRAK1, TRANK1, TREM2, TRIB1, TRIM13, TRIM3, TRIM56, TRIM8, TRIOBP, TRIP10, TRNAU1AP, TRPC6, TRPV2, TSC22D1, TSPAN32, TSPAN4, TSPO2, TSPOAP1, TTC21A, TTLL3, TXNDC11, TXNRD2, TYROBP, UBA7, UBXN11, UFM1, UGCG, UGT2A2, UIMC1, ULK4, UNC93B1, UPK3B, USP47, USPL1, UTP3, UTRN, VAMP8, VAPA, VASN, VASP, VAT1, VIM, VSIG2, VSIG4, VWA3A, WASHC4, WBP1L, WDR19, WDR49, WDR6, WDR7, WFDC1, WFDC6, WFIKKN1, WTIP, XPA, XRCC2, YAF2, YLPM1, YWHAH, ZC2HC1C, ZDHHC23, ZFP3, ZFYVE1, ZFYVE16, ZKSCAN5, ZMAT1, ZMIZ1, ZMYM6, ZMYND15, ZNF148, ZNF331, ZNF385B, ZNF438, ZNF471, ZNF483, ZNF676, ZNF780B, ZNF790, ZNFX1, ZSWIM7, ZSWIM8, ZYG11B, ZYX, ZZEF1

Column: pone.0026502.s017.xls-Sheet1-Table_S12_Primer_sequences_for_mRNA_expression_validation_experiments
Caption: We listed the primer sequences that were used in mRNA expression validation experiments in **Table S12**  Primer sequences for mRNA expression validation experiments.(XLS)  Click here for additional data file
Genes (11): ACVR2A, CACNA2D2, GAPDH, GJC1, GPM6A, GRK6, MAGI1, PLAGL1, PRKCE, RIMS3, ZC2HC1C

Column: pone.0026502.s007.xls-Sheet1-Table_S2_Up-regulated_genes_in_NSCLC_cancer_tissue_compared_with_the_adjacent_normal_tissue
Caption: up- or down-regulated in all 6 tumor tissues compared with the adjacent normal tissues (**Table S2**)  Up-regulated genes in NSCLC cancer tissue compared with the adjacent normal tissue.(XLS)  Click here for additional data file
Genes (349): ABCC5, ABHD1, ABHD15, ACSS1, ADCK5, ADGRG1, ADM2, AHCTF1, ALG6, AMMECR1, ANKLE1, ARL6IP1, ASF1B, ASPM, ATAD2, ATP11A, ATP5MJ, ATRIP, BAIAP2L2, BNIP3, BPIFB6, C12orf60, C16orf78, CABYR, CANT1, CARD14, CCDC124, CCDC28B, CCDC47, CCDC54, CCHCR1, CCNA2, CCNB1, CCT8, CDCA5, CDCA7, CDK4, CENPN, CENPW, CEP72, CERCAM, CFHR2, CHST10, CILK1, CLCN2, CNIH2, CNPY2, CNTNAP3B, COA7, COCH, COIL, COL1A2, COL24A1, COL5A2, CPSF1, CPT1A, CPTP, CST9, CTHRC1, CYP2C18, DBNDD1, DDX52, DEAF1, DEFB105B, DEFB116, DHFR, DHRS11, DHTKD1, DKC1, DNAJC3, DPH2, DSG3, DSN1, DUS2, DUS4L, DYNLL2, E2F5, EARS2, EIF3H, EIF4G3, EIF6, ELOA, EMC9, ENY2, EPCAM, ERI2, ESPL1, ETV4, EXOC6B, EXOSC5, EZH2, F8A1, FAM135B, FAM3A, FARSA, FBLIM1, FBXL20, FDXACB1, FGF23, FNDC4, FOXD1, FOXM1, FOXRED2, GAD1, GAGE12C, GALNT1, GCG, GEN1, GGCT, GJB2, GJB3, GNAT3, GORAB, GPR19, GPR31, GPT2, GREM1, GRIP2, GRTP1, GUF1, H2AZ1, H3C2, HCN3, HDAC1, HDDC3, HELLS, HM13, HMMR, HNRNPA2B1, HNRNPCL1, HOXB13, HOXB7, HP1BP3, HROB, IGSF3, INHBE, INPP5J, INTS2, IPO9, ISG15, ITPKA, IZUMO1, KAT2A, KCNU1, KCTD13, KDM1A, KDM1B, KHDC4, KIF11, KIF14, KIF1A, KLF7, KLHL17, KLHL26, KLHL29, KLK14, L2HGDH, LAPTM4B, LARGE2, LIN9, LMBR1, LMBR1L, LOX, LRFN3, LRP4, LRRC8D, LRRCC1, LTAP1, MAD2L1, MARCKSL1, MCUR1, MELK, MLST8, MMP1, MMP11, MMP12, MORC2, MOSMO, MPHOSPH9, MRM1, MRPL2, MRPS14, MSH6, MSTO1, MTFR1, MTMR4, MUC5B, MX2, MYL6B, MYT1, NAA10, NACC1, NECTIN1, NEMF, NFASC, NFRKB, NFS1, NIPAL1, NIPAL2, NLGN2, NLRC3, NOC2L, NOMO2, NOP9, NOPCHAP1, NOTUM, NR2F6, NTAQ1, NVL, OIP5, OPRK1, OR1F1, OR56A3, ORC1, OSTC, P3H4, PACC1, PAFAH1B3, PARP1, PATE3, PAWR, PCSK1N, PDIA6, PGM3, PHLPP1, PIGS, PLEK2, PMS2, PNMA3, POLR1A, POLR2F, PPAT, PPFIA4, PPP2R5D, PRC1, PREB, PRR19, PRR32, PRSS16, PRSS55, PRY, PSCA, PTH2R, PXYLP1, PYGO2, R3HDM1, RAB6C, RAD51AP1, RAD51C, RBM28, RCC2, RCOR2, RDM1, RECQL4, RECQL5, RFC4, RFNG, RHNO1, RHOBTB3, RIOX2, RND2, RPL34, RPP40, RRM1, SAC3D1, SALL4, SCAF8, SCYL2, SFT2D2, SIRAL2, SLC12A8, SLC29A1, SLC30A3, SLC39A4, SLC39A9, SLC5A6, SLC6A6, SNX6, SOS2, SPINDOC, SPOCK1, SPRR1B, SRM, SRPK1, STARD5, STK39, SULF1, SUV39H2, SUZ12, TAS2R46, TBC1D3B, TCFL5, TEN1, TENM4, TEPSIN, TGS1, THNSL1, TICRR, TIGD5, TIGD7, TIMM9, TMEM106C, TMEM128, TMEM132A, TMEM54, TMTC4, TMX1, TOP1MT, TOP2A, TOP3B, TPBG, TRNT1, TROAP, TSEN34, TSPAN5, TTK, TTLL12, TWIST1, UBE2O, UBE2T, UBE2V2, ULK3, UQCC3, UQCC4, VARS2, VKORC1L1, WDR33, WDR72, WDR75, WDTC1, WRNIP1, XKRX, XRCC3, XYLT2, YDJC, YIPF4, ZC3H8, ZFTRAF1, ZMIZ2, ZMYND19, ZNF132, ZNF212, ZNF260, ZNF30, ZNF318, ZNF324B, ZNF436, ZNF696, ZSWIM1
